Gene lists read by software from the paper's tables and supplementary files (Rummagene). Names were converted to human gene symbols, whatever the organism studied; row order is not kept.

Genes (5): PDIA4, SLC40A1, LSM1, CETN2, MDM4
Column: v1.xml-Table_2-TargetScan-listed_target

Paper: PMC13526769
